Paper: PMC11596291
Gene lists read by software from the paper's tables and supplementary files (Rummagene). Names were converted to human gene symbols, whatever the organism studied; row order is not kept.

Column: metabolites-14-00604.nxml-Table_1-Category
Genes (16): ABI2, ATF4, BRK1, CYFIP1, G6PD, LRPPRC, NDUFA11, NDUFS1, OXSM, RAC1, SLC2A1, SLC2A3, SLC3A2, TALDO1, TKT, WASF2

Column: metabolites-14-00604.nxml-Table_2-Gene
Genes (7): ATF4, G6PD, IRF1, NDUFS1, RAC1, SLC2A1, SLC7A11
